Paper: PMC7596813
Source: Rummagene, which extracts columns of genes from supplementary tables. Genes are given as human symbols even where the study used another organism, and not in the table's order.

Column: JEM_20191526_TableS1.docx-0-Protein
Caption: proteins are highlighted. Fold change relative to −77+/+ is shown in parentheses. See also **Table S1**  shows dysregulated expression of innate immune machinery proteins in −77−/− progenitors  Click here for additional data file
Genes (13): IFI35, TLR9, ISG15, OAS3, IRF5, TLR2, MYD88, SLFN5, IRAK3, IRF9, IFITM3, IFI30, IRF8
